Paper: PMC8702547
Source: Rummagene, which extracts columns of genes from supplementary tables. Genes are given as human symbols even where the study used another organism, and not in the table's order.

Column: 41598_2021_3521_MOESM1_ESM.docx-0-Gene
Caption: the phenotype of patients. A detailed description of genotyping is provided in Supplementary Text **S1**  Supplementary Information 1
Genes (5): MTARC1, TM6SF2, PNPLA3, HSD17B13, MBOAT7
